Paper: PMC11857502
Gene lists read by software from the paper's tables and supplementary files (Rummagene). Names were converted to human gene symbols, whatever the organism studied; row order is not kept.

Column: medicina-61-00222.nxml-Table_1-Regulator
Genes (11): YTHDF2, WTAP, ALKBH5, YTHDF1, YTHDC2, VIRMA, METTL3, YTHDF3, YTHDC1, FTO, ZC3H3
